Paper: PMC11212004
Gene lists read by software from the paper's tables and supplementary files (Rummagene). Names were converted to human gene symbols, whatever the organism studied; row order is not kept.

Column: PRP2-12-e1230-s001.pdf-17-Isoform
Genes (7): CYP1A1 CYP2B6 CYP2C19 CYP2C8 CYP2C9 CYP2D6 CYP3A4

Column: PRP2-12-e1230-s001.pdf-18-Unnamed_0; PRP2-12-e1230-s001.pdf-19-Isoform
Genes (7): CYP1A2 CYP2B6 CYP2C19 CYP2C8 CYP2C9 CYP2D6 CYP3A4
